Paper: PMC10218565
Source: Rummagene, which extracts columns of genes from supplementary tables. Genes are given as human symbols even where the study used another organism, and not in the table's order.

Column: ijms-24-08803.nxml--Subtype
Caption: ionic transporters such as calcium channels, exchangers, and electrogenic pumps [16,17] (for summary, see **Table 1**)  Types and subtypes of calcium transporters and their conductance, localization, function, and organic and inorganic blockersCav1.1Cav1.2Cav1.3Cav1.4Cav2.1Cav2.2Cav2.3Cav3.1Cav3.2Cav3.3-12PMCA, SERCA1–3
Genes (8): CACNA1B, CACNA1D, CACNA1E, CACNA1F, CACNA1G, CACNA1H, CACNA1I, CACNA1S
